Gene lists read by software from the paper's tables and supplementary files (Rummagene). Names were converted to human gene symbols, whatever the organism studied; row order is not kept.

Genes (16): MAPK1, GFAP, NPY1R, IRS1, AKT1, FOSB, CNR2, CNR1, MAPT, MGLL, BDNF, CDK5, OPRM1, GLP1R, NFKB1, MAPK3
Column: ijms-26-02420.nxml-Table_3-Hippocampus

Paper: PMC11942104
